Gene lists read by software from the paper's tables and supplementary files (Rummagene). Names were converted to human gene symbols, whatever the organism studied; row order is not kept.

Genes (26): KDM5B KDM6B PHF2 KDM3B JMJD1C KDM1A KDM4E RIOX2 KDM7A JMJD6 PHF8 KDM5A RIOX1 KDM6A KDM3A KDM4B KDM2A KDM8 KDM2B KDM4C KDM4A KDM1B KDM5C UTY KDM5D KDM4D
Column: cimb-47-00267.nxml-Table_1-HDM

Genes (9): PHF8 KDM6B KDM5C KDM4C KDM2A KDM4D KDM3A KDM4A KDM5A
Column: cimb-47-00267.nxml-Table_8-Targeted_HDM

Paper: PMC12026398
